Source: Rummagene, which extracts columns of genes from supplementary tables. Genes are given as human symbols even where the study used another organism, and not in the table's order.

Genes (512): TSPYL6, HIC1, HNRNPA3, HOXD10, IL2RA, NUDT6, CRHBP, LCNL1, LRRC32, NSMCE1, PITX1, C2orf81, MOV10L1, PDSS1, STX16, RXRA, NR2F1, SUMO2, EVI2A, TEX30, CLDN3, ZNF32, HOXA10, SPN, FAM117A, ONECUT1, TNFSF12-TNFSF13, MXD3, DENND3, ABHD16B, PPCDC, CACNA2D4, LHX5, PAX1, MBP, DUOXA1, TMEM129, ZNF532, MYLK4, SFRP2, GPSM1, PTK2B, CST3, SYN3, HOXB5, TNNI2, RASA3, TSN, TBX15, SLC8B1, ADAMTS9, HNRNPK, SDK2, WNT3, DBNDD1, HTR2B, ASIC1, ACTN1, TNK1, KCNQ2, NOL4L, TSC22D4, CST7, CXCR4, APOC2, GSE1, LPL, ENTPD8, RGS3, LTK, LFNG, IL31RA, PPP2R5C, RARA, FOXO6, KCNK3, NXPH4, CPLX1, EHD1, ABHD6, FKBP4, PSMD12, DAP, KAT8, TRABD, RHD, NOS1, ZFPM1, MRPL2, METRNL, C1QTNF3, ASGR1, GRIN2D, NGEF, RFX8, WDR90, CCNE1, RPTOR, TBX4, MELTF, REV1, CDCP1, CSNK1D, CACNA2D3, R3HDM4, TUBB4A, TMEM235, INPP5A, CNNM1, SLFN13, ADD3, HUS1B, MCM2, EIF2AK3, SLC35D3, OSM, EPS8L2, TNFRSF10C, RAB28, IRAK2, JARID2, SIM1, RNF166, CLPTM1L, ZIC4, CA6, WFIKKN2, CD83, CLYBL, MAEA, GTF3C5, MEIS2, ETS1, UNC93B1, SLC30A3, BMP6, WDR41, PRMT1, SYTL1, AGO2, ANGPTL6, NR4A3, TTC22, BCL7A, ZGPAT, NFAM1, TBX3, GIGYF2, TBC1D30, GNG2, ZFP36L2, PML, ROBO3, TIPE2, POLG, NUDT5, TUBA1C, NUP43, EIF2B5, GRM5, SLC35B3, SLC14A1, ITGB3, SLC39A13, SIRPB2, STARD10, AMIGO2, SNX31, PRDM16, ABHD2, PRKRIP1, TLE2, MYOZ3, SORBS3, BSN, HDAC7, ARID5A, VAX2, SSPN, SAMD11, EGFL7, GNA12, TMC3, ACY3, SOX1, CDH23, RBM24, WDR87, SH2D3A, ZMYND10, GSDMD, MESP1, VMA22, CD209, NR1I2, SP9, KIAA1549L, CD6, BCOR, PPP2R3B, CBFA2T3, KLF2, GIMAP6, VANGL1, CAPN12, CDKN2A, EVX1, DUSP5, CCDC88B, DUSP4, MEGF6, C11orf24, ZFYVE21, SPO11, MYO9B, MINDY2, ARID1B, TRPM1, DEPTOR, HOXD4, TYROBP, QKI, TTN, TLL2, FHAD1, HPCAL1, ARL5C, REEP6, FOXP4, LCLAT1, AVP, TAF12, SH2D6, ATP5MC2, CTBP2, SEC63, WDR20, RTL1, AGAP1, POMC, FAM217A, ITGA5, SMO, ONECUT2, MYL10, GUCY2D, LYZL1, ZBTB38, BTF3, MEPCE, ANGPT2, ZIC5, FMN1, SH2B3, METTL13, GIT1, SIX3, IFNL1, TRAPPC2L, EDN2, COL23A1, DGKE, DCP1B, IGDCC4, CELF3, C19orf44, WTIP, PREPL, NCAPG2, LGALS12, GLT1D1, POM121L2, SCRN3, KLF13, CA5A, TOB1, MAP3K6, SPACA7, FOXF1, RAC2, MYO1C, PLD1, KIAA0930, HLX, TBX20, TMEM185B, FBXL18, FGB, C14orf39, FBXW9, ICAM2, HTR3D, CCDC9B, TLE3, CKS2, CD93, RNF144A, VPS37D, FHIP2A, PCK1, ARID3A, CLNK, SLC12A3, FRMD4B, HOXB6, RFX1, KCNK4, MECR, WNT5A, RAC1, POLR1G, CACNA1I, ZFHX3, SLC1A5, STAB1, POFUT1, TBC1D9B, STK25, GDF6, CBX8, C12orf42, C12orf43, FRMD4A, RFC2, ZNF428, ARHGAP22, FAM53B, CMIP, TAL1, CUEDC2, ID2, CIITA, COMMD7, BHLHE23, HSPBP1, STX18, SPRY4, S100P, H6PD, IFNL3, MFNG, EHMT1, ZBED4, IL12RB1, ARHGAP25, MYBBP1A, IRX4, PLEKHA6, GPR141, JAKMIP1, PPP6R1, TTC7B, METTL24, TMEM72, TCF7, PACRG, ITGAX, ACOT11, VWA3B, ZSCAN18, ELL, ADCY3, ELK3, TBXAS1, SLC17A9, BFAR, ATP5MGL, LSM14A, EXOC3L2, SLC18A1, GNAO1, ARHGAP45, RIN3, IKBKB, TRPS1, PCDH12, LIAT1, C2CD4D, IFFO2, E2F3, PDGFB, HOPX, GPRC5B, TBC1D1, BSG, SPRYD7, CDKN2C, MAML1, ABR, SH3TC1, CBX4, SEH1L, TGM2, DDX39A, HEMK1, MAGEF1, TRPM5, ANGPTL2, ALKAL2, PTPN1, MLXIP, CACUL1, CDT1, VAX1, IQSEC1, PSMB7, CRELD2, VWA2, WRAP73, NPAS4, TRERF1, ZMIZ1, PLVAP, LGALS7B, CAPN15, KRT8, COL4A2, SLC16A11, PPIAL4C, LRCH4, ITGB4, CEBPE, FGF8, PTPRS, TBX5, PFKFB3, ZDHHC1, GRAMD4, FOXD3, TTC34, BRD3, TUBA3E, OCIAD2, PIM3, RSPH6A, SLC35E1, ALX4, PRKAR1B, ZNF678, DNAJC6, SAFB, PCCA, MGME1, TACC3, LTBP4, SEMA6B, DIPK1B, GCNT2, MCF2L2, ST3GAL2, BARHL2, STAT5A, RGS14, DEDD2, DNAAF5, VIPR2, KCNQ1, SMCO4, ADGRL1, PCYT1A, NKX1-1, LHX4, NKX2-3, MTCL1, ENO1, RACGAP1, SLC14A2, MKNK1, LDLRAP1, CALML6, CCDC93, ARHGDIB, RAB11FIP3, SLC37A1, THEMIS2, FAM110C, GATA3, DHRS3, PLXNA2, SLC67A1, NCOR2, STXBP6, MRPL54, HNRNPF, POMP, SNN, ZBTB17, ANKRD10, MLLT1, ADGRB2, PRMT7, METTL27, IRF2BP2, ARID3C, TCF20, ROBO1, FOXO1, SDCCAG8, AGPAT4, RRP12, CSTB, B3GNT7, SYNE2, ZNF680, BIK, DTNB, TMEM176A, LHX2, IER3, PAX9, N4BP3, XPO4
Column: supp_g3.116.030379_FileS1.xlsx-Placenta_hyper-Unnamed_11
Caption: Supplemental Material

Paper: PMC4938645
